Source: Rummagene, which extracts columns of genes from supplementary tables. Genes are given as human symbols even where the study used another organism, and not in the table's order.

Genes (9): NOTCH2 NOTCH1 FAT1 RB1 CDKN2A PIK3CA TP53 KMT2C HMCN1
Column: mmc1.xlsx-S1-Unnamed_9; mmc1.xlsx-S2-Supplementary_Table_2_frequency_of_common_mutated_genes_from_AK_WES_studies
Caption: Supplementary Tables S1-S21

Genes (27): CREBBP STK11 FANCA PTPRD SETD1B MAP2K2 CD274 JAK2 CDKN2A NFIB FSTL3 TCF3 FANCG ZCCHC8 HSP90AA1 RHOA HNF1A PAX5 GNA11 BCL7A MLLT3 CLIP1 FGFR3 PDCD1LG2 HRAS SH3GL1 PSIP1
Column: mmc1.xlsx-S10-Supplementary_Table_10_GISTIC_significant_deleted_genes_confidence_interval_90_including_those_that_are_in_the_cancer_gene_census
Caption: Supplementary Tables S1-S21

Genes (179): SPINK4 IFNA14 CER1 IFNA6 VCP BRD10 IFNA5 CCDC107 ENHO IL33 SPATA31F1 PTPRD NFIB KIF24 SIT1 FANCG FOCAD IFNA8 CNTLN HRCT1 TLN1 ERMP1 ZCCHC7 UBE2R2 NFX1 UHRF2 MOB3B ARHGEF39 HAUS6 CLTA PIGO CDC37L1 ARID3C JAK2 TMEM8B CNTFR ACO1 HINT2 IFNA1 DNAJB5 INSL4 SLC24A2 IFNA16 UBAP1 BNC2 RPP25L PLGRKT DNAJA1 RUSC2 SLC1A1 AK3 RNF38 BAG1 RECK TPD52L3 CIMIP2B MELK DMAC1 AQP7 PUM3 DCAF12 DMRT1 VLDLR NPR2 RFX3 GALT RIGI MLLT3 AQP3 HACD4 UBAP2 FAM219A SPATA6L CCL19 MYORG CDKN2A DENND4C UNC13B IFNA17 ELAVL2 CD72 NOL6 LRRC19 SMU1 PLAA IFNA10 STOML2 CD274 ZNG1A MTAP PLPP6 SIGMAR1 DOCK8 TESK1 CCL21 ADAMTSL1 TUSC1 ANKRD18B IL11RA TOPORS PSIP1 DMRT2 GLIS3 KLHL9 IFNA21 EQTN TYRP1 IFNA13 RRAGA RPS6 CREB3 RANBP6 DMRTA1 TAF1L DMRT3 GNE IFT74 CCL27 CA9 RIC1 SH3GL2 GBA2 KCNV2 SMARCA2 RCL1 KDM4C TEK FOXD4 WASHC1 DCTN3 PLIN2 GLDC APTX C9orf72 FREM1 DNAI1 B4GALT1 NUDT2 GLIPR2 IFNA7 CHMP5 SPMIP6 KANK1 CAAP1 SAXO1 IFNA4 MLANA PDCD1LG2 INSL6 OR2S2 IFNB1 IFNE MPDZ OR13J1 CCIN CCDC171 ATOSB LINGO2 IFNA2 ACER2 ZDHHC21 TMEM215 FAM221B MSMP TPM2 RLN1 PAX5 RGP1 LURAP1L IFNK TTC39B RLN2 IFNW1 SPAG8 CDKN2B SPATA31G1 SNAPC3 NDUFB6 PRSS3
Column: mmc1.xlsx-S10-Unnamed_2
Caption: Supplementary Tables S1-S21

Genes (11): GAL3ST2 D2HGDH PDCD1 ATG4B FARP2 ING5 THAP4 NEU4 BOK STK25 DTYMK
Column: mmc1.xlsx-S10-Unnamed_4; mmc1.xlsx-S12-Unnamed_1
Caption: Supplementary Tables S1-S21

Genes (46): HTT TMEM175 GAK ZNF595 FAM193A ADD1 SLC49A3 CPLX1 PCGF3 PIGG ATP5ME NICOL1 SLBP TNIP2 GRK4 SLC26A1 IDUA ZNF721 RNF4 SPON2 FAM53A ZNF141 LETM1 TACC3 NELFA POLN FGFRL1 ZNF718 UVSSA DGKQ SLC75A1 RNF212 NOP14 ASPNAT SH3BP2 TMEM129 FGFR3 MYL5 HAUS3 PDE6B ZFYVE28 MAEA MXD4 NSD2 CTBP1 ZNF732
Column: mmc1.xlsx-S10-Unnamed_5
Caption: Supplementary Tables S1-S21

Genes (11): CCDC71 DAG1 IHO1 C3orf62 KLHDC8B TCTA USP4 AMT NICN1 GPX1 RHOA
Column: mmc1.xlsx-S10-Unnamed_6; mmc1.xlsx-S12-Unnamed_2
Caption: Supplementary Tables S1-S21

Genes (158): MPND SMIM24 PLIN3 NFIC PRSS57 CFD ADAT3 EBI3 GNG7 LINGO3 SPMAP2 CACTIN MEX3D PCSK4 KDM4B R3HDM4 ARID3A TCF3 TPGS1 PLPP2 SH3GL1 MIDN C19orf25 CBARP APC2 ATCAY PLIN4 ZBTB7A CSNK1G2 PALM CDC34 C2CD4C UBXN6 MFSD12 MKNK2 CIRBP DIRAS1 TEKTIP1 CHAF1A CREB3L3 UQCR11 ZNF555 MYDGF FEM1A ARHGAP45 PIP5K1C SHC2 FGF22 POLR2E SEMA6B LSM7 ZFR2 TMIGD2 OAZ1 TMEM259 ATP5F1D TMPRSS9 SLC39A3 TIPE1 AP3D1 SGTA MAP2K2 PLK5 ZNF77 HDGFL2 DOT1L RNF126 OR4F17 KISS1R WDR18 PTPRS SPPL2B ATP8B3 ONECUT3 DAPK3 BTBD2 GRIN3B NCLN ABCA7 SF3A2 PLPPR3 TJP3 POLRMT UHRF1 MISP MOB3A STK11 ELANE YJU2 ABHD17A MED16 JSRP1 CNN2 FAM174C DOHH EEF2 LRG1 SCAMP4 MADCAM1 PTBP1 MIER2 NDUFS7 FSD1 ZNRF4 PRTN3 SIRT6 HCN2 ADAMTSL5 CIMAP1D GNA15 MRPL54 RAX2 GAMT REXO1 S1PR4 GPX4 APBA3 REEP6 GZMM EFNA2 GADD45B TLE2 TICAM1 ZNF556 HMG20B GIPC3 PIAS4 DAZAP1 TLE6 ZNF57 TLE5 THOP1 RPS15 CELF5 PEAK3 ARRDC5 NMRK2 TIMM13 PLEKHJ1 AZU1 GNA11 PLIN5 TBXA2R STAP2 IZUMO4 KLF16 ANKRD24 FSTL3 AMH LMNB2 DPP9 MBD3 SBNO2 FZR1 MATK BSG SHD ZNF554
Column: mmc1.xlsx-S10-Unnamed_7
Caption: Supplementary Tables S1-S21

Genes (27): CDC42BPB WDR20 RCOR1 AMN TDRD9 EIF5 MARK3 BAG5 COA8 ZNF839 XRCC3 CKB PPP1R13B EXOC3L4 ATP5MJ DYNC1H1 TECPR2 ZFYVE21 HSP90AA1 TNFAIP2 CINP ANKRD9 KLC1 TRAF3 TRMT61A PPP2R5C MOK
Column: mmc1.xlsx-S10-Unnamed_9; mmc1.xlsx-S12-Unnamed_4
Caption: Supplementary Tables S1-S21

Genes (30): CIMAP1A IFITM3 PHRF1 EPS8L2 LRRC56 IFITM1 PGGHG DEAF1 IFITM2 PTDSS2 NLRP6 PSMD13 SCGB1C1 SIGIRR IRF7 PKP3 BET1L SIRT3 RNH1 HRAS IFITM5 DRD4 RASSF7 LMNTD2 CDHR5 RIC8A TMEM80 ANO9 SCT B4GALNT4
Column: mmc1.xlsx-S10-Unnamed_10
Caption: Supplementary Tables S1-S21

Genes (7): RAB40B TBCD ZNF750 QTGAL METRNL FN3KRP FN3K
Column: mmc1.xlsx-S10-Unnamed_11
Caption: Supplementary Tables S1-S21

Genes (20): DRC4 CPNE7 CHMP1A SPATA2L SPIRE2 DEF8 SPG7 VPS9D1 ANKRD11 DBNDD1 PRDM7 SPATA33 RPL13 DPEP1 MC1R TCF25 CDK10 FANCA ZNF276 TUBB3
Column: mmc1.xlsx-S10-Unnamed_12
Caption: Supplementary Tables S1-S21

Genes (24): PCDHA12 TMCO6 NDUFA2 HARS1 PCDHA4 PCDHA13 PCDHAC2 PCDHA3 PCDHA6 DND1 IK PCDHA8 WDR55 PCDHA7 HARS2 PCDHAC1 PCDHA11 CD14 PCDHA9 PCDHA1 PCDHA10 ZMAT2 PCDHA2 PCDHA5
Column: mmc1.xlsx-S10-Unnamed_13
Caption: Supplementary Tables S1-S21

Genes (75): DYNLL1 DIABLO ACADS VPS37B MTRFR ZNF664 POP5 TMEM120B CABP1 RHOF RNF34 SETD1B P2RX7 KNTC1 VPS33A HIP1R TCTN2 HPD GATC PXN ORAI1 TRIAP1 EIF2B1 CAMKK2 DNAH10 CFAP251 ARL6IP4 CCDC62 RILPL2 BCL7A DENR RILPL1 KDM2B GTF2H3 ABCB9 COQ5 RFLNA MPHOSPH9 PLA2G1B B3GNT4 IL31 TMED2 HCAR3 LRRC43 MORN3 MSI1 C12orf43 CDK2AP1 PSMD9 HCAR1 DDX55 ANAPC5 HCAR2 UNC119B MLXIP RNF10 MLEC ATP6V0A2 KMT5A RPLP0 SIRT4 ZCCHC8 SPPL3 HNF1A SBNO1 SRSF9 CCDC92 COX6A1 RSRC2 SNRNP35 PITPNM2 P2RX4 OGFOD2 OASL CLIP1
Column: mmc1.xlsx-S10-Unnamed_15
Caption: Supplementary Tables S1-S21

Genes (47): ZBTB14 CEP76 TGIF1 RNMT GNAL APCDD1 MTCL1 ROCK1 POTEC MIMS1 PRELID3A MC2R ANKRD30B ARHGAP28 SPIRE1 VAPA AKAIN1 TUBB6 NAPG PSMG2 MC5R LAMA1 TMEM200C L3MBTL4 RAB31 NDUFV2 LRRC30 ZNF519 DLGAP1 RAB12 CIDEA TXNDC2 PTPN2 SEH1L PTPRM TWSG1 ANKRD12 EPB41L3 PIEZO2 MPPE1 AFG3L2 CHMP1B IMPA2 PPP4R1 LDLRAD4 RALBP1 CEP192
Column: mmc1.xlsx-S10-Unnamed_19
Caption: Supplementary Tables S1-S21

Genes (245): SPART ARHGEF7 ING1 NEK3 GPC6 SLITRK6 PCDH17 CCDC169-SOHLH2 SPRYD7 SUGT1 HS6ST3 UCHL3 POU4F1 BRCA2 B3GLCT NUDT15 SLC25A15 UPF3A PCID2 PRR20E EXOSC8 DIS3 RUBCNL BORA SUPT20H TGDS MAB21L1 POGLUT2 KL ERCC5 ESD KLHL1 SLC15A1 TDRD3 LMO7 CPB2 WBP4 RCBTB1 ITM2B LHFPL6 CSNK1A1L COG6 NDFIP2 TNFSF11 TRIM13 ALG5 TPT1 CDADC1 DCUN1D2 LAMP1 MED4 UGGT2 DZIP1 ERICH6B SERTM1 CARS2 CYSLTR2 CLDN10 SETDB2 PRR20C RNASEH2B IRS2 ZIC2 ABCC4 ENOX1 ARL11 NUFIP1 SLAIN1 PRR20D TMEM272 SLC10A2 FRY COG3 CCDC70 DAOA CKAP2 DOCK9 MYCBP2 SOX1 NALCN TBC1D4 IPO5 NAXD F7 TEX30 DCT SMAD9 DNAJC3 FAM124A HSPH1 DGKH UFM1 TFDP1 TMEM255B EPSTI1 COMMD6 STK24 SOHLH2 NEK5 LPAR6 CLYBL SLITRK1 CUL4A ABHD13 THSD1 HNRNPA1L2 ZAR1L MLNR STOML3 SPACA7 CNMD PDS5B GPR180 CDC16 TSC22D1 SIAH3 BIVM MRPS31 SOX21 PROZ RGCC FGF14 KBTBD7 FAM216B DACH1 GPALPP1 KLF5 OLFM4 COL4A2 PCCA KCNRG ITGBL1 EDNRB CBY2 KCTD12 TMTC4 ELF1 STARD13 PCDH9 ZIC5 N4BP2L2 INTS6 AKAP11 PCDH20 LRCH1 PRR20B MCF2L METTL21C CAB39L EFNB2 PHF11 NALF1 RBM26 TRPC4 CLN5 SCEL ALG11 VWA8 EBPL CCNA1 RFC3 DNAJC15 ANKRD10 ATP11A HTR2A LRTM3 RASA3 DLEU7 LCP1 DHRS12 WDFY2 POSTN SERP2 MYO16 N4BP2L1 TM9SF2 PROSER1 GPC5 RAP2A ATP4B GGACT RXFP2 OXGR1 KBTBD6 RFXAP VPS36 DCLK1 UBAC2 FARP1 ALOX5AP DIAPH3 SLC9D1 ADPRHL1 GPR183 KLF12 FBXL3 CHAMP1 USPL1 TEX29 RB1 OBI1 CCDC169 KPNA3 RAB20 NBEA TEX26 MEDAG SLC25A30 LACC1 MZT1 PCDH8 BIVM-ERCC5 UTP14C PRR20A MTRF1 PIBF1 SPRY2 SLITRK5 COL4A1 SERPINE3 GTF2F2 F10 TPP2 KCTD4 GAS6 FNDC3A FOXO1 NAA16 GRTP1 ZC3H13 NHLRC3 ARGLU1 TUBGCP3 TNFSF13B MBNL2 RCBTB2 ATP7B SUCLA2 GPR18 RNF113B FREM2 GRK1 LIG4 CCDC122 TTL
Column: mmc1.xlsx-S10-Unnamed_20
Caption: Supplementary Tables S1-S21

Genes (15): OR2L13 OR14C36 OR2M3 OR2L3 OR2T33 OR2T12 OR2M2 OR2M4 OR2L8 OR2T6 OR2AK2 OR2M5 OR2T4 OR2M7 OR2L2
Column: mmc1.xlsx-S11-Unnamed_4
Caption: Supplementary Tables S1-S21

Genes (15): OR4A15 OR5D14 OR5L1 OR4A16 OR4C15 OR4C6 OR5D18 OR5D13 TRIM48 OR5L2 OR4C11 OR4C16 OR4C46 OR4S2 OR4P4
Column: mmc1.xlsx-S11-Unnamed_5
Caption: Supplementary Tables S1-S21

Genes (10): OR52E4 OR52E6 OR52N1 OR52N5 OR56A3 OR52N4 OR52N2 TRIM22 OR56B1 OR52E8
Column: mmc1.xlsx-S11-Unnamed_6
Caption: Supplementary Tables S1-S21

Genes (5): OR2J3 OR14J1 OR5V1 OR12D3 OR2J2
Column: mmc1.xlsx-S11-Unnamed_8
Caption: Supplementary Tables S1-S21

Genes (10): HARS2 PCDHA1 WDR55 HARS1 DND1 CD14 IK ZMAT2 NDUFA2 TMCO6
Column: mmc1.xlsx-S12-Unnamed_3
Caption: Supplementary Tables S1-S21

Genes (135): HENMT1 GSTM3 AMY1A ADORA3 CD101 BCAS2 ST7L GNAI3 SLC6A17 WNT2B DDX20 HIPK1 DENND2C SORT1 PPM1J GPSM2 PRMT6 DENND2D TMEM167B WARS2 NBPF6 RUMY2 CAPZA1 ADAM30 SLC16A4 EEIG2 HAO2 PHTF1 PTGFRN ATXN7L2 TRIM45 TSHB ATP1A1 SLC22A15 FNDC7 ATP5PB RAP1A OLFML3 GDAP2 AP4B1 AMY2A HSD3B1 CYB561D1 NHLH2 SLC16A1 SPAG17 KCNA10 BCL2L15 GSTM2 WDR47 MAGI3 PTPN22 GNAT2 INKA2 GPR61 PHGDH CSF1 SYCP1 CFAP276 EPS8L3 UBL4B SYPL2 AMPD1 HMGCS2 MYBPHL AMY1B CHIA SLC25A24 CASQ2 CD58 TAF13 CD2 WDR3 AKNAD1 DRAM2 PSRC1 PSMA5 TBX15 MAN1A2 TAFA3 VANGL1 NGF ALX3 AMIGO1 C1orf162 RBM15 WDR77 CSDE1 TTF2 CD53 SYT6 PRPF38B CHI3L2 OVGP1 CIMAP3 RSBN1 LRIF1 TSPAN2 KCNA3 CTTNBP2NL MOV10 AHCYL1 DCLRE1B STXBP3 VTCN1 STRIP1 TRIM33 IGSF3 KCND3 ZNF697 HSD3B2 GSTM1 VAV3 NRAS GSTM5 NTNG1 LAMTOR5 GSTM4 MAB21L3 SIKE1 REG4 NOTCH2 KCNC4 CELSR2 NBPF4 ELAPOR1 KCNA2 AMY1C AMPD2 CLCC1 CEPT1 RHOC LRIG2 PROK1 TENT5C
Column: mmc1.xlsx-S12-Unnamed_6
Caption: Supplementary Tables S1-S21

Genes (21): PDIA2 HBZ AXIN1 NPRL3 RHBDF1 MPG RAB11FIP3 ARHGDIG POLR3K DECR2 RGS11 LUC7L NME4 HBA2 FAM234A SNRNP25 PGAP6 MRPL28 HBA1 HBQ1 HBM
Column: mmc1.xlsx-S12-Unnamed_7
Caption: Supplementary Tables S1-S21

Genes (19): VPS9D1 SPATA33 RPL13 CDK10 SPG7 FANCA ZNF276 DRC4 DBNDD1 CHMP1A SPATA2L SPIRE2 PRDM7 DPEP1 TUBB3 TCF25 DEF8 MC1R CPNE7
Column: mmc1.xlsx-S12-Unnamed_8
Caption: Supplementary Tables S1-S21

Genes (132): PLSCR2 IGSF1 AACS NPM3 CST5 GCKR ASXL1 DNAJC12 SPNS3 FHL5 SPAG11B WFDC11 NOTCH1 ATP5PD RBPMS2 RCOR1 DCDC2 GCDH DZIP1 IFNA21 PRG2 CDC20B BLTP1 TSPAN2 KMT2C JAKMIP2 VSTM1 GPR161 ATAD2 NCBP1 PIK3CA CSN3 C2orf78 CFAP221 SNTB1 CA10 SENP2 CALCOCO2 ZDHHC19 GNG4 ASAP2 FAT1 SHKBP1 CD38 COL1A2 ADAM19 VMA12 ZNF804B SAP18 CRABP1 PTPRB PHAX GRXCR1 HSD17B7 ESYT3 SULT6B1 SAMD1 CHEK2 GATAD2B ALG9 RAB22A TRPC7 HSPB2 VIP DMAC2 ARPC2 MYO3A MSR1 RSL1D1 MMP2 CD1E LRRC8D CDH6 SLC22A10 MTUS2 RBM5 TEKT3 PPP1R3A RANBP17 NOTCH2 TRAM2 XAB2 DDX4 HEATR5B TP53 OPN5 CPEB4 FRG1 COL28A1 ZNF300 SPTA1 CA12 ITPR2 MBTPS1 RIMS3 SLCO3A1 PRRC1 CD300C KCNK5 EDNRB TRIP10 PBRM1 AMFR KIF24 MSI2 LGALS13 COL4A4 MRAP HTR3C ACSM1 CCDC71 INTS8 GOT1L1 SNRPD2 C4BPA PHTF1 GPS1 C6 CDKN2A EPB41L5 SORT1 DCTN1 CEACAM5 TP53BP2 ST7 RB1 GXYLT1 INSIG2 UNC50 PEG10 ITGA8 SLC44A3
Column: mmc1.xlsx-S13-Supplementary_Table_13_Venn_diagram_gene_sets_and_common_elements
Caption: Supplementary Tables S1-S21

Genes (128): SIK3 ANKHD1-EIF4EBP3 AP5M1 EIF4G3 MTHFD1 CDK5RAP2 PIK3CA PMS1 PBRM1 HEATR5A EBF1 C1QB CEP78 ARF3 PTPRB HPGD LIPA TET2 ANKRD17 DYNC1I2 KMT2C KIF13B PAFAH2 STRN LRCH3 FAT4 THNSL2 ACLY TGFBRAP1 CPXM2 RAB22A INSIG2 GNAS ALDH6A1 ANK2 LIPG EPN1 MYEF2 ABI3BP SORBS1 AKAP1 TBCD ATP9B ACTN4 C3 AACS ALDH3A2 AFTPH IMPA1 ACSL5 RAC2 ANKHD1 DNAJC10 CARS1 FUBP3 PLCB2 MOXD1 AQR SERPINE1 SEC23A SLC4A7 DNM2 RIPK4 ALG6 PPAT NBEAL1 KIAA0586 RRM2 FLNC MYCBP2 ANK3 STT3A TCP11L1 DDX46 FAT1 PCLO CHEK2 EMSY ADAM19 NIPA1 DDX52 CDC42BPB CPEB2 UCK1 DICER1 UTRN NOTCH1 HMCN1 BRCA2 KCNJ8 DST USP30 IGF1R RPUSD2 MATN2 XAB2 ATAD2 ADH5 KIF16B SCCPDH GNAI3 SLC25A32 MIB1 PLPBP TP53 FNDC3A SCP2 LMO7 SLC25A40 ZFP30 ATF5 DAB2 PHLPP1 USP34 BAZ2B ACSS1 GPS1 FKBP10 AGAP3 ADAMTS9 HEATR5B GXYLT1 ZC3H12C PAX3 ZNF14 NOTCH2 SHPRH EPB41L2
Column: mmc1.xlsx-S13-Unnamed_1
Caption: Supplementary Tables S1-S21

Genes (290): DNAJC13 DNAJB4 NCOA2 TUT4 ITGAL OSBP2 CEP295 MATCAP2 SEC16A DNMBP RNF208 ARID4B MAP1B DENND1A MST1R IMPA1 PRELP JAK2 STRA6 UBE4B PLEKHH1 PPP1R16B TRPS1 AGRN KAT6B SKIC2 MAP1A NID1 MAP3K4 SERAC1 UBR5 CCDC71 PELP1 RTN3 SP4 ANKMY1 PCDH12 EDIL3 CNTROB STS ELN MIDN PBRM1 PDGFRA MON2 HIVEP1 SCAF1 ZNF469 ARHGAP35 DOCK1 ERBIN SDK1 ZFAT KLHL29 FAM234A KIF1B SH3PXD2B TGM2 GDAP1 KLHL5 RBM33 ZZZ3 TMEM260 ZNF511 HSPG2 DLG5 ATXN1 AHNAK PIGO TANGO6 SACK1G GPRIN1 MYEF2 ZNF438 KIF3B NRCAM ABI3BP CWC22 DAB2 ANKRD17 PER3 FURIN STIL INTS1 CDCA2 FCHSD2 NUP205 ATP13A3 HMCN1 RPUSD2 TRPM7 CASD1 CCDC6 ARHGAP12 NHSL1 MYRF EBF1 CSNK1G2 CCSER2 ABCC5 EIF4G2 TRPM2 PIK3CA BDP1 QSER1 NPC1 IRS1 LRRK2 CHN2 SMARCA4 TRIM39 GPR161 FANCD2 TNIP1 GLI3 TIE1 USF3 ZSWIM8 WDR72 DCLRE1B NCOA1 PARVB TRPM4 DMXL1 REV1 MYH11 SAMD9L AREL1 EXO5 USP6 TGFBRAP1 BAHCC1 ASB1 KIF24 FRAS1 ANKIB1 MLH3 CASZ1 CRMP1 LARS1 KCNK5 HELQ CAMTA1 HSPA12A ARHGAP45 BLTP3B FUT8 CLDN4 CPD PEG10 ZDBF2 BCL11A USP34 CRACD FGD6 LPIN2 RB1 MBD1 SMARCA1 PIK3R4 GBA2 DNM1 RAI2 HSH2D PER1 ZNF415 DISP1 FAT1 FRS3 UBR3 PAX3 PRR14 IGF1R SUCO BRCA1 PRKD1 EIF4G3 SHROOM3 BMPR2 TET3 WNK1 SLC15A2 CBL FNIP1 GON4L MTMR12 NCOA6 SLC44A3 ARHGAP39 CELSR2 TP53 KIF26B RBBP6 ACSS1 PROSER1 TRRAP SAMD9 HLTF RAP1GAP TTF1 LCK CEP350 HJURP TTLL12 MRTFB ADAMTS9 EP400 STAT3 ASXL2 PTPRJ TNRC6B PPP1R9A POGZ RALGAPB LRP8 GNL2 PTPRN2 MED13 RASAL2 SUFU STRN VPS13C CGNL1 UTP20 ESYT1 RICTOR BBX PLCG2 MGAT3 TNK2 THBS2 ENOX2 TOR1AIP2 NOD1 RAPGEF6 NSD1 EPB41L2 MTMR4 CD44 LRFN3 VCPIP1 ZNF180 KIF13B KNTC1 NCKAP1L PLEK NCOR2 SPG11 VAV1 FGFR1 MAPKBP1 CPT1B HIVEP2 OXSR1 LMTK2 CLSTN1 MSR1 AP5Z1 ADD3 ARAP1 TNS3 NEDD4L THOC6 LEPR SETD1A VPS41 TCOF1 CCDC80 LRP1 KDM6B ZNF160 KIDINS220 SSC5D JMJD7-PLA2G4B SEC23IP ADAM12 COBLL1 PADI2 DCAF5 ZNF638 SYNJ1 PARP14 ACE LIMK1 TRIO TRIM33 LIFR DNMT1 SPEN ITGAX
Column: mmc1.xlsx-S13-Unnamed_2
Caption: Supplementary Tables S1-S21

Genes (44): HEATR5B RAB22A ADAM19 PTPRB PEG10 INSIG2 ADAMTS9 FAT1 ACSS1 RPUSD2 MSR1 CCDC71 HMCN1 TP53 KCNK5 XAB2 ANKRD17 EBF1 PAX3 TGFBRAP1 GPR161 GPS1 RB1 MYEF2 SLC44A3 EPB41L2 GXYLT1 NOTCH2 KMT2C KIF13B PBRM1 STRN USP34 NOTCH1 ATAD2 ABI3BP IMPA1 PIK3CA IGF1R AACS DAB2 CHEK2 KIF24 EIF4G3
Column: mmc1.xlsx-S13-Unnamed_4; mmc1.xlsx-S15-Supplementary_Table_15_Comparison_of_44_SMGs_alteration_frequencies_in_immunosupressed_IS_an_immunocompetent_IC_patient_samples
Caption: Supplementary Tables S1-S21

Genes (581): RABGAP1L OR5AR1 PGLYRP1 MTERF2 NOL9 LTB HDC CLDN19 DDX25 CDKN2C LRP6 CTLA4 MMP10 TMEM184A MYL1 ZBTB38 PPP1R1A ZNF300 C2orf78 CDH12 EPB41L5 PRRC1 ARPC2 IL10RB ARCN1 PON1 SLC7A14 AQP6 CEP78 BDNF HNF4G UBOX5 RAB22A DMAC2 SULT6B1 MARCO NMI KCNA3 SNRNP48 HEATR5B SNX9 LEFTY1 FHL5 MAP3K13 OR8D4 ADH7 LYZ EDA TRIP10 NCKAP5 FBN2 CABP4 MATN3 SSTR2 ZFP90 HYAL3 VPS26B PCDHA12 GDF2 TP53 PCDHGA4 GARIN5B UNC119B UFD1 NR1I3 RXFP4 PRAP1 PARD6G KCNV1 SESN3 RBM18 LDHAL6B H2AC1 NAV3 CHST7 EGF OR4A5 PRL FRA10AC1 AP3M2 PADI1 UTRN ASNSD1 RAB43 PPP2R2B CMKLR2 ABLIM3 RALGDS NOTCH1 DLGAP3 SAMD1 FLOT1 IL27RA CLCN3 CFAP20DC NIPA1 EYA1 DYNC2LI1 OR5A1 MFRP KIR3DL2 RNF113B TMEM100 CR1L SLC22A12 LGALS13 TRPA1 THRAP3 RANBP17 NECTIN3 FGF9 KLF17 RPUSD2 KPNA1 LILRA3 DES OTOS GOLM2 HLX SLC25A25 ZNF155 CFAP144 SFRP2 ASZ1 OR52K1 MYO18A SLFN12L TET2 LAMA3 MTFMT TIGD4 IL17RB SHKBP1 MCCC2 CYP27A1 TSFM CRTAM KRT222 LIMK1 HAO1 COCH LILRA4 C16orf46 FAM110B CACNG3 GLOD4 ECHS1 PWWP2B VIP COL23A1 SHTN1 ZNF439 ZNF80 ERRFI1 ZNF831 FOXK2 SCTR FAM177B NFKBIA DAGLA CRABP1 LIN28B OR4K2 PDCD1 DUSP15 SLITRK6 DEPP1 ACTR3C SEC11A GOLT1A ZNF445 FAM117B TMEM132B NPTX1 CD226 TRIM39 CTSH RIC3 COL25A1 HMHB1 IDO2 RUNX1 DYRK3 LRTM1 RUNX3 ESF1 EBI3 ANO5 VAMP8 IL25 AFG3L2 C22orf42 UNC5C CSMD1 NPPB ACVR1B PDE6H LOXL4 TPPP COL28A1 SLU7 OR9K2 CMTM7 STMN2 GLCCI1 CNOT6 CCDC69 VWA3B SLC34A2 PTH1R STC2 NEUROD4 FBF1 CDC42BPB DCAKD OR2J2 TXNDC5 PLPPR5 MMS19 ASB1 GALNT12 ESRRB COL1A2 NCF4 FMO3 GCDH PDCD7 TRAT1 AKR1B15 HP TXK SLC22A25 OOEP SLC26A11 TUBA3D RPS14 PTPN5 GLO1 CT83 STK40 TRIM43 NAV2 CAMLG OR5M9 CCDC63 OR2D3 COBL PPP1R15B FREY1 TNR STARD4 CFTR PSMB11 ATF5 POGZ COL2A1 TMEM192 C1QL3 FCGR2A SLCO1C1 STON2 COIL RP1L1 S1PR3 TJAP1 DND1 MYEOV SFTPC HHLA2 PDZD4 PHAF1 KCND3 SPAG7 GALK2 PDK4 ENTREP3 SKIC2 DCLK1 ZNF415 AVPR1A PSAP TOR1AIP2 PSMA5 AGTRAP BTG4 C6 WDR25 NAXE AGFG1 SPOCK1 RIPK3 UQCRC1 CLN5 GPR45 KRTAP19-1 CNBD1 KCNMB3 TANC1 AGXT2 PAPLN CDKN2A FPR1 ALG2 GIMAP1 PLCD1 CRIP3 NDRG4 ABCC5 LIPG APOD ACSM2B HTR3E EPAS1 GRXCR1 IFIT1B TMPRSS11B NDUFS7 ST7L SRF BEND7 PTEN SIRT5 FOXN4 RDH16 CCT8L2 PEX2 MIGA2 CA12 MRAP ATP1A2 RSKR DEPDC4 LARP1 TNFRSF25 CST5 OR9I1 HNRNPR VCAN SLFN11 RNF112 PIGR PCDHB12 UPP2 ALG8 FGF17 CLPX SGCG LY86 LRRC8D RBPMS2 PPME1 WFDC11 SIGLEC8 OPN4 UBE2U CCKAR INTS1 GPT DFFB ZNF436 NEGR1 TMIGD1 CDC20B RRP8 PKDCC REEP6 TMT1A RHOT2 ZDBF2 RBM5 TNP1 GSDMC ZBTB35 STAU2 CS MEIG1 MMGT1 KCNB1 EIF4G3 TNFSF4 IMP4 TMEM120B SAMD5 CSDE1 SUN3 HEG1 MTUS2 PLEK ARHGEF38 BFSP2 PRR23B RAB11B TADA1 GXYLT1 SLC17A3 LHFPL3 KIF2A LNP1 ZCCHC12 RNASE4 FUT5 SYCE1 NT5C1A CNTN6 CLEC6A TJP2 SORT1 METTL9 ARF3 COLEC10 SERPINB13 TBX19 PLSCR5 STPG4 RTKN2 OR2M4 LCN15 PPP1R3A LARP6 TAF13 ORM1 DCDC2 RSPH1 FAM234A IRF6 SOCS5 BAG4 ADAM32 PRDM6 ERGIC1 GSTA2 FCRL5 OR6C1 LRP2BP PDYN TMEM9 P4HTM DUSP11 FOXP4 SMYD5 SERAC1 DNAJB6 PI16 MFN2 MBNL1 RTP4 PHAX RBMXL2 MAP2K6 TCP11L1 ACYP1 ZNF679 TIGD6 ATP6V0A2 KLRF1 C1QB EBF1 GJB7 GATAD2B ZNF285 FRG1 OR4D10 ZNF804B PNLIP TADA2B GIN1 WDR5 HTR4 MYO5B CLRN3 TRIM9 GMPPA ZNF350 KIAA0586 HAPLN1 RBM22 IL3 H3C2 FNDC11 IAPP FBLN5 PPP6C MS4A5 LAMA4 CRISPLD1 TK2 SH3GL2 STIP1 PTPRR ACBD5 RNF139 CXCL13 RBP7 MIXL1 FAT1 AVL9 COL4A4 SPAG11B RECQL4 CORO7 ACY3 GREM1 FAM163B ULBP2 BLVRA SLC22A2 AKR7A2 CCDC6 SEC23A IGSF1 LYPD2 YTHDF3 RBM46 FARSA TOMM7 ROS1 PCYT1B PLAT CD38 DEFB125 PARVB TSPAN2 HNRNPCL1 SF3A1 S100A7A CEACAM21 MATCAP2 U2AF1L4 ZNF169 GALR1 STON1 EPYC CHRM2 DNAJC12 CPZ PTGFR ALDH1A1 GABRB1 PRG3 ATG4C SMR3A CD59 ULK4 URB2 SUN5 VPS36 GMPR2 SLC45A3 CCL21 FBXO3 RPTN SLC25A29 SH2D2A MGP SHANK1 ADRA1D EXOC4 MYCT1 PCDHA3 MMP11 ACRBP METTL2A ZNF565 TTLL6 POLR3F RCN3 GRAMD1B TPK1 OR4K17 HSF4 PLPBP MSI2 LRRC10 G6PC2 ZNF737 PSMA4 CHEK2 ARMC6 CYP2C9 LTA TP63
Column: mmc1.xlsx-S16-Supplementary_Table_16_IC_group_venn_diagram_gene_sets_and_common_elements
Caption: Supplementary Tables S1-S21

Genes (95): ADAMTSL3 SIRT5 HMCN1 POLR2A PPP1R3A FMO3 KCNA3 TXK TRIM49C DCHS1 PCDHB1 ERRFI1 ACSM2B SCN2A SEC31A KCNJ8 PCDHGA2 CNTN3 NOTCH2 MTR CCR3 LILRA4 DCC MARCO PRRX1 CD163L1 HDLBP PCDHGA12 GRIA2 FAT2 CSMD3 CPNE6 TMPRSS7 CPNE4 MMUT RAG1 ATP1A2 DNAH6 PARS2 NOM1 SVEP1 P4HA1 PCDHB16 CR2 GPR161 COL19A1 COL1A2 PVALB METTL15 TNRC6C ABCA8 POLR3A ATP9A ZNF841 ATP6V0A2 MYH14 C3 HTR1A GGT5 POSTN ACTC1 OPN4 CDH12 OR8H1 ATP6V0A1 TP53 POLE SCN7A LRP6 NOTCH1 CRYBB1 GRM5 VEPH1 RRM2 SORCS3 OR10R2 CFH IQGAP2 STXBP5L GALNT16 GABRA6 SLC4A7 MYOF TNXB CDH7 PCSK5 UGT2B4 OR6P1 PCSK6 ADAM19 PLPBP OBSCN THSD7B YJU2B COL25A1
Column: mmc1.xlsx-S16-Unnamed_1
Caption: Supplementary Tables S1-S21

Genes (23): KIF3B DDX4 NOTCH1 C6 H2AC8 CRYGC UBR5 SYNJ1 HS3ST4 HAPLN4 TTK SPATA20 ATP8A1 TP53 ESYT3 GDA LAP3 SLC18A1 NOTCH2 TG SULT6B1 TBC1D19 AACS
Column: mmc1.xlsx-S16-Unnamed_3; mmc1.xlsx-S17-Unnamed_3
Caption: Supplementary Tables S1-S21

Genes (559): OR6K6 RPS25 RANBP17 TCF4 VSTM1 LARP4B TMEM273 CA1 TLCD5 MYL6 GEMIN4 COX5B DPRX ZNF280C CLEC2B PHYHD1 UBR5 PCGF6 MMP2 KIF3A HSPB2 CILP2 MGRN1 TSPAN2 DNAI2 UBL4A DNAL1 LAP3 PNPLA8 FUT8 KRTAP19-8 STIL LARP1B HRH4 RAD51C GYPE PWWP2A SSBP4 INSL5 DCDC2 ARHGAP26 ITGAE TAX1BP3 RXFP1 SPTA1 TMEM17 SRD5A3 ABCA8 ACOT6 R3HDML RIOK2 CFAP221 PAQR5 TRIP10 GCKR MYO3A CDH6 DVL3 SLC67A1 SLC22A14 H2BC1 SIX2 LIAT1 ESR1 ATP9B COL13A1 TMEM176B ABHD3 TIMP1 HTRA4 PLEKHB1 C5orf34 RYK WIZ VBP1 RNASE12 OR52E8 GARIN3 DMGDH SAP18 C2orf76 SLCO3A1 B9D1 KIF3B NFAM1 MDP1 ITGA6 PRRC1 CRYGC CDC20B PRR15L KIDINS220 DDIT4L ATG101 OCIAD1 SLC22A3 MCC PLSCR2 SLCO1B1 NCBP1 GXYLT1 MCCC1 LY6G6D DCTN1 STRN PEG10 KRTAP21-3 ZDHHC19 FAM53C SCN3A DRAM1 STRA6 COL9A1 TNNT1 SPATA20 C6orf89 UQCR11 GRK2 PEX16 PCDHGA7 NSUN2 CLPS MAP4K4 QTRT2 ZNF641 FHL2 FAM161B IL12A SPNS3 SATB2 TTK SHCBP1 KCNJ6 AGGF1 NUF2 MXD1 DPF1 CALML6 NOTCH1 NME7 FGFBP2 PCDHA8 COQ7 NSMAF DRC8 TEX15 SS18L1 AP3B1 COL1A2 TRAM2 NACA2 QTMAN NCR3 VARS2 PRG2 TGFBRAP1 ACBD7 HTR3C SIN3A PLEK KDR VPS45 SYCP2L KIF24 TPH1 KMT2C EMSY CD1E ASAP2 SIDT2 TARS2 PCARE MAGOH IFNA21 APC NAA35 PATJ PTGS1 INSIG2 SNTB1 KLHL27 PROSER3 ZNF235 ROPN1 SLC35A4 INTS8 TMEM154 EFHD2 SHKBP1 ANGPTL1 FNDC7 XAB2 CA10 CA12 ADRA2B LMAN1 PRM1 LAT PIGL GABPB1 RASEF AMFR LY6G5B SORT1 RAB3D PRKAA2 GANAB POLQ CNFN TGFBI PRR19 RIMS2 GABRA1 FRG1 RAB43 CCL26 SPINK6 OR4E2 NME3 AKR1C4 ARHGEF10L DVL1 DAB1 AACS CDC42 POLR2J TMEM225 SH3PXD2B HSD17B7 CT45A5 PTPA S100A10 SMYD1 GRIP1 GATD1 RBM5 CCDC71 FARP2 GNG4 LRCH3 C16orf86 H2AC8 PDE3A PCDHGB1 TNFRSF13B PFAS RPL17 ZCWPW1 RSRP1 JAKMIP2 UBE2E2 ACADSB FGL1 KLHL14 MLH1 TRH FAT1 CDK7 AKAP1 CORIN DDR2 SPACA3 GLT8D1 PRDM15 DDX4 KIF2C NCAPD2 FAP DCANP1 TPD52 GAS2L3 FANCI RER1 ALG9 EHD3 DNAJC12 GUK1 TOPBP1 RRAS PPDPFL TSPAN12 ANKRD13C ALPK3 C11orf65 TMIE ADAM19 ATP5PD IFT27 HAVCR1 TBC1D19 ESYT3 CEBPA HEATR5B SENP2 UCHL3 CAPRIN1 LYZL4 GPR161 SLC22A10 CLN6 CD44 SECTM1 SVBP EGFR SPINT4 ATG12 C22orf23 CLPB PPP1R14D ISM2 COL4A6 OPN5 KLHL8 POM121C HAPLN4 COLEC12 CPE TRHDE GDAP1 AMHR2 PTPRG CA5A AP3M1 LCE2B ROPN1L CALCOCO2 SLC18A1 TP53BP2 JCHAIN OR13A1 KCNK5 RMND1 MIER2 CD300C COX8C WWC1 PRR4 NAALAD2 CDX4 IL7R THOC6 CRMP1 CEACAM5 CECR2 NPM3 GPS1 GRXCR1 NPPA CCR8 TRPM7 CPOX ATAD2 USP20 PPIA PHYH AMDHD1 THAP10 OR5J2 FHL5 RUVBL1 RRBP1 DZIP1 ARID2 ZNF69 HS3ST4 DNTTIP2 UFM1 NGRN LRGUK EDNRB VMA12 CIDEA LRP1B TTLL12 CNTN5 DCUN1D5 CXCR1 TG PCDHB1 KLF1 GLI3 ADAT2 ANKRD37 CAPN13 STRBP SLC31A1 IL18RAP ABL2 OR2S2 DSG4 OLFML2B UBE2G2 PIK3CA ATP8A1 RAB22A EPB41L5 FABP4 TRPC7 FER1L6 MSI2 DCST1 EPHX4 NSFL1C TP53 COPZ1 ATXN7L3 NEK2 NCK1 MYCBP ATP13A5 GDA RRP1 CXCL9 IL6ST PACS2 BLTP1 S100A2 KRI1 PPARGC1A IL13 OR52B2 THAP1 WDR77 GCSH KLRC1 CFH ARHGEF2 USP7 ANAPC13 AMBN IDO2 OR6F1 OR8K3 KRT71 YIPF1 PHTF1 LAPTM4A AQR MAEL LMO3 NOTCH2 P2RY11 ITIH2 MRPL57 ACSM1 CABLES1 ZNF454 CELA2B DDR1 COL3A1 RCOR3 MAP3K5 NAA11 NUP58 FNDC3B LIPA SNRPD2 GPC6 MTCH2 RSPH3 ZNF300 OR52J3 LGALS13 ZNF396 RENBP TMC1 TMEM68 SYNRG PPA1 CYB5D1 AKAP13 WWP2 PTPRB MRPL44 FRMPD1 COL4A3 RPL35A SLC5A8 TPST1 NRP2 ITGA8 RIPK4 APCS SULT6B1 DBH SUSD6 ARF3 SAMD1 SYNJ1 GABRR1 EIF4A2 SNCG CEACAM18 DHX29 ACD PUS10 SARAF NRG3 RADX CTSK SLC25A32 CFAP276 UNC50 IRF9 ST7 SLC6A4 CREBL2 RB1 ITPR2 ATP6V0A1 RIMS3 SLC7A1 MSR1 MAPK9 TYROBP PDE8B RFC1 PBRM1 CBX3 SLC13A5 CUBN ITGAD PRPS1L1 KEL SLC20A2 SLC44A3 USP24 C4BPA RCOR1 TNFSF13B RHBDD1 DNAH8 ROCK2 CNOT1 PHLDB2 ISY1 CSN3 PHAX LEPR UBA6 PROK2 TMEM59 IFT81 DYNLT3 MBTPS1 FMNL2 PPIB TRIM69 SP4 HS3ST2 POPDC3 C6 GOSR1 PGK2 RASD1 LY6K RSL1D1 SAMD12 NELL2
Column: mmc1.xlsx-S17-Supplementary_Table_17_IS_group_venn_diagram_gene_sets_and_common_elements
Caption: Supplementary Tables S1-S21

Genes (242): TCP1 AASS STAT4 DNAH10 GHR OGDHL PYGM PCSK2 MOCS3 SLC2A13 ASH2L PIGN TP53 TOP2B STXBP3 WIPI1 RNASE2 MYH9 NOX3 RPL3L ADH5 CRYGC GRM8 NBEAL1 DNAH9 ZNF24 DNAJC16 THBS4 SCN4A CRYM CYP17A1 AUTS2 COL1A1 FHIP1B SMOX CLTC GNAI3 KIF3C OR10J1 SLC6A17 H2AC8 OGDH AACS SLC12A1 UBR5 CCDC60 SULT6B1 ZNF780A UNC5D MRM1 CRYBG3 CDH20 AKAP6 CSMD3 OR51V1 SDHB HSPG2 NRAP FBN2 ADAMTS3 CD1D COL21A1 PADI2 KDM7A GANC CHRM2 LAMA1 UCP1 LCT FUBP3 ICAM2 SACS MACROD1 NPNT SPATA20 FASTKD5 IFT172 PHLPP1 TUBA8 TXNDC11 ATP8A1 VEGFC EPB41L4B PLA2G2F C1QA PIK3CG SLC15A1 ELP3 TNC MCM6 SLC4A10 LYPLA2 SYNJ1 ST6GALNAC4 LRP2 PAFAH2 FAM186B PLPPR1 FUCA2 ALG6 GSN PIK3R5 EPHA5 KCNT1 PAK3 PNP CRYGB PARP1 ZNF879 MYORG EPHA7 CACNA1B TBC1D19 OR8U1 OR51Q1 OR4D11 MUCL3 UACA SMARCA4 CDH4 SLC28A2 TSHR USP13 ESYT3 PIF1 DAND5 PDHA2 DISP3 ADAMTS16 PALS1 RHPN1 ARSJ TMED4 PRAM1 CR2 PPA2 HELZ2 HBS1L RC3H1 SLC6A6 TM9SF2 SCN2A MMP25 DDX25 NEURL1 PNPT1 MORC4 PLCB4 FLNB KIF23 DTNA TTK DNMBP SV2B LAP3 SERPINA4 LRRIQ4 FLNC TMEM63B DPH6 CPEB2 CSMD1 BAAT PIK3R1 C1RL ANGPTL5 KCNJ14 HTR2B VRK1 HYAL1 KIF3B CYP2C9 TUBA3C RSPH4A KL OR5T1 PCDHGA5 DCHS1 ATP2B1 FARSA PCDH1 SPATA31E1 RGS13 EEF1A2 NOTCH2 ALDH3A2 SERPINE1 ATP12A CERS5 SLC9A3 P4HA1 ANK3 NIPA1 NDST4 COL4A1 SLX4 SCCPDH CRABP2 ACSS3 SLC52A2 HERC1 CLCA2 ZNF441 IRF8 AKR1B1 LRFN2 DDX4 SLC18A1 PC TBC1D8 TG SERINC5 NOTCH1 ADAMTS13 ADRB1 MAN2B2 HAPLN4 GATA3 GDA EPN1 FREM1 CYP11A1 DNAH5 GCNT2 EPS8L2 CSNK1G2 LIPG HS3ST4 OR7G1 MATN2 VPS36 SUGCT ALDH1L1 NAV2 KCNB2 LOXHD1 COBLL1 TRPC6 C6 MSH4 ZNF665 DNAH12
Column: mmc1.xlsx-S17-Unnamed_1
Caption: Supplementary Tables S1-S21

Genes (41): ATAD2 PEG10 PBRM1 KCNK5 CHEK2 TGFBRAP1 KMT2C ANKRD17 ACSS1 EIF4G3 DAB2 GPR161 PTPRB GPS1 HMCN1 INSIG2 STRN PAX3 IMPA1 RPUSD2 EBF1 MYEF2 AACS PIK3CA XAB2 SLC44A3 IGF1R MSR1 HEATR5B ADAMTS9 CCDC71L KIF13B GXYLT1 RB1 RAB22A FAT1 USP34 EPB41L2 KIF24 ABI3BP ADAM19
Column: mmc1.xlsx-S18-Supplementary_Table_18_Comparison_of_SMG_alteration_frequency_between_AK_and_CSCC
Caption: Supplementary Tables S1-S21

Genes (19): MAP3K9 NSD2 GRHL2 VPS41 CACNA1C HERC6 MAPK1IP1L SF3B1 HRAS CRY1 LCLAT1 TMEM51 ATP1A1 GLIS3 FLNB PTEN TRAPPC9 CDKN2A CLCN3
Column: mmc1.xlsx-S18-Unnamed_6
Caption: Supplementary Tables S1-S21

Genes (35): RPLP1 KIF16B HECTD4 GRHL2 ZZEF1 POLH FAT4 PCLO ZNF528 TMEM51 ICAM1 TSHZ3 NOTCH1 LRP1 PRB1 PRB2 ACVR2A MUC4 ATP1A1 DGKD CNDP2 GMDS FAT1 CARS1 NOTCH2 SOS2 NEDD4L PRMT3 TP53 SEMA5A SCP2 SULF1 NRCAM VWF DICER1
Column: mmc1.xlsx-S18-Unnamed_12
Caption: Supplementary Tables S1-S21

Genes (61): CDKN2A KMT2C DAB2 GRHL2 ATAD2 NOTCH1 ANKRD17 MYEF2 CHEK2 CACNA1C KIF24 HERC6 ACSS1 XAB2 CLCN3 PAX3 GPR161 ADAMTS9 TP53 USP34 NOTCH2 INSIG2 STRN IMPA1 RB1 CCDC71L PEG10 MAP3K9 KCNK5 ADAM19 PBRM1 TGFBRAP1 PTPRB FAT1 MSR1 PTEN CRY1 GLIS3 EIF4G3 RPUSD2 LCLAT1 VPS41 HMCN1 GXYLT1 GPS1 ATP1A1 EPB41L2 SF3B1 FLNB TMEM51 EBF1 SLC44A3 MAPK1IP1L NSD2 IGF1R KIF13B AACS HEATR5B ABI3BP TRAPPC9 PIK3CA
Column: mmc1.xlsx-S19-Supplementary_Table_19_CCFs_of_combined_63_AK-CSCC_SMGs
Caption: Supplementary Tables S1-S21

Paper: PMC8221374
